Gene lists read by software from the paper's tables and supplementary files (Rummagene). Names were converted to human gene symbols, whatever the organism studied; row order is not kept.

Genes (39): KCTD7, AGA, SGSH, HYAL1, DNAJC5, HGSNAT, NPC2, GALNS, LAMP2, NAGLU, ARSB, MANBA, TPP1, GRN, CTSD, GNPTAB, ATP13A2, GLB1, IDS, SLC17A5, CTSA, NAGA, CLN5, CLN3, CTSK, GUSB, IDUA, CTSF, MFSD8, MAN2B1, NPC1, HEXB, LMBRD1, GM2A, CLN8, NEU1, GNS, CLN6, PSAP
Column: 10969_2016_Article_9211.nxml--Type
Caption: rare inherited disorders characterized by the accumulation of undigested or partially digested macromolecules (Table **2**)  Lysosomal storage diseasesIH (Hurler syndrome)IDUA–IDSSGSHNAGLUHGSNATGNSGALNSGLB1ARSBGUSBHYAL1ANPC1NPC2ITay-Sachs diseaseHEXBGM2AMetachromatic leukodystrophyARSA_HUMANSUMF1_HUMANProsaposin deficiencyPSAPII (Pompe disease)Gaucher diseaseFabry diseaseFarber’s diseaseKrabbe diseaseCholesterol ester storage diseaseWolman diseaseAlpha-fucosidosisMAN2B1MANBAAGACTSANEU1GNPTABNAGACystinosisSLC17A5CTSKLMBRD1LAMP2Neuronal ceroid lipofuscinosis-1TPP1CLN3CLN6DNAJC5CLN5MFSD8CLN8CTSDGRNATP13A2CTSFKCTD7IA

Paper: PMC5274651
